Paper: PMC11907993
Gene lists read by software from the paper's tables and supplementary files (Rummagene). Names were converted to human gene symbols, whatever the organism studied; row order is not kept.

Column: 12915_2025_2183_MOESM2_ESM.xlsx-GGCGCC_N5_GTCTG-Gene_Name; 12915_2025_2183_MOESM2_ESM.xlsx-GGCGCC_N5_GTCTG-Nearest_Ensembl
Genes (32): MCM3, MRPS24, OPRD1, VPS26C, MSX2, ALG13, ID3, LGMN, PLAC8, RCC1, SPR, MGAT1, OIT3, CD70, EIF3A, MICAL1, THBS2, LIMCH1, FGGY, S100A2, FZD1, NTS, NLRP7, INTS6, ZNF124, SSBP2, ID4, IQCE, SIPA1L3, PKM, SKIL, EPHA7

Column: 12915_2025_2183_MOESM2_ESM.xlsx-GGCGCC_N5_GGCGCC-Gene_Name; 12915_2025_2183_MOESM2_ESM.xlsx-GGCGCC_N5_GGCGCC-Nearest_Ensembl
Genes (5): HGSNAT, ARL4A, HOXB9, IL33R, CHST3

Column: 12915_2025_2183_MOESM2_ESM.xlsx-GGCTCC_N5_GTCTG-Gene_Name; 12915_2025_2183_MOESM2_ESM.xlsx-GGCTCC_N5_GTCTG-Nearest_Ensembl
Genes (24): MYO1F, TNS4, KDM8, WDR1, CYB5R3, FILIP1L, LCNL1, HAND2, DHRS7B, DCDC1, ABTB1, GP1BB, ATP6V1G3, RUNX1, HTR2C, MS4A10, RRAGC, KCTD18, RHOBTB3, DNAJC7, DYNC2H1, OAT, BCL2L14, KIF5B

Column: 12915_2025_2183_MOESM2_ESM.xlsx-GGAGCC_N5_GTCTG-Gene_Name
Genes (45): HRH1, CYP46A1, ABHD5, OR6M1, NSUN6, AGPAT4, SSR1, DHRS4, NDUFC2-KCTD14, TMEM131L, CBR4, RAVER2, RPS6KC1, HDAC2, AP2M1, PSMA1, IL33R, SYTL3, FREM3, ID1, C17orf67, INTS1, ZNF114, NDUFC2, PRSS2, OR10J5, ADGRB3, P2RY2, ALOX12B, COX4I1, PRSS57, PLPP3, GJD3, ZNF311, PDE3A, DDX47, MMRN2, FAM199X, FOXK1, CCN6, CCDC81, GADD45B, ACTR3C, NAA11, SRSF4

Column: 12915_2025_2183_MOESM2_ESM.xlsx-GGAGCC_N5_GTCTG-Nearest_Ensembl
Genes (46): FOXK1, ADGRB3, CYP46A1, SYTL3, SRSF4, OR6M1, FAM199X, FREM3, NSUN6, HDAC2, OR10J5, ID1, IL33R, NAA11, PSMA1, SSR1, AP2M1, PDE3A, DDX47, PRSS57, C17orf67, CCDC81, GADD45B, RAVER2, NDUFC2-KCTD14, MMRN2, PRSS2, COX4I1, ZNF311, TMEM131L, GJD3, HRH1, AIG1, CBR4, ZNF114, ALOX12B, DHRS4, ACTR3C, AGPAT4, NDUFC2, ABHD5, RPS6KC1, PLPP3, P2RY2, INTS1, CCN6
